Paper: PMC7959968
Gene lists read by software from the paper's tables and supplementary files (Rummagene). Names were converted to human gene symbols, whatever the organism studied; row order is not kept.

Column: JIR2021-6664791.nxml--ID
Caption: We determined the top **2**  The top 20 gene significance for M2 macrophage cell-related genes in the yellow moduleSIRPGCD2HLA-FPSMB8CD7HAPLN3PDCD1NFKBIEBATFIRF1RNF114FBXO6GCH1PSMB9CD8BNUB1ETV7PARP14BTN3A1APOL3
Genes (20): APOL3 BATF BTN3A1 CD2 CD7 CD8B ETV7 FBXO6 GCH1 HAPLN3 HLA-F IRF1 NFKBIE NUB1 PARP14 PDCD1 PSMB8 PSMB9 RNF114 SIRPG
